Paper: PMC6220514
Gene lists read by software from the paper's tables and supplementary files (Rummagene). Names were converted to human gene symbols, whatever the organism studied; row order is not kept.

Column: 12885_2018_4981_MOESM2_ESM.xlsx-SupplementalTable1-Unnamed_1
Caption: We observed statistically significant associations for rs1983**2**  Table S2. Association between mammographic density change after quitting EPT use and SNPs in growth factor genes. (XLSX 47 kb)
Genes (12): ACVR1 ACVR2A EGFR FGF2 FGF9 IGF1 IGF2 INHA INHBA INHBB RPS6KA1 TGFB1
